Gene lists read by software from the paper's tables and supplementary files (Rummagene). Names were converted to human gene symbols, whatever the organism studied; row order is not kept.

Genes (10): TNN, COL6A3, COL5A1, ITGB6, THBS4, COL1A2, COL3A1, THBS2, IGF1, COL5A2
Column: medscimonit-26-e925474.nxml--Gene
Caption: and COL6A3 was significantly associated with ECM receptor interaction (Table 1) and focal adhesion (**Table 2**)  Top 10 core genes related to focal adhesion in gene set enrichment analysis (GSEA) detailsCOL3A1TNNCOL5A1ITGB6THBS4COL5A2IGF1COL6A3THBS2COL1A2

Paper: PMC7537482
